Paper: PMC12512941
Gene lists read by software from the paper's tables and supplementary files (Rummagene). Names were converted to human gene symbols, whatever the organism studied; row order is not kept.

Column: nihms-2113650.nxml-Table_2-A1
Genes (9): NT5C2, KDM4B, SLC39A8, WBP1L, TCF4, TBXT, MSRA, SLC17A2, SMG6

Column: NIHMS2113650-supplement-Supplementary_Tables.xlsx-T9-Unnamed_9
Genes (412): EGR3, ZSCAN26, DYRK4, CCN6, ADGRD2, TRIM38, H4C9, H2AC15, LCN8, PGBD1, BTN1A1, H4C11, KCNN1, SACK1C, TAL1, MAST2, CLDN23, ZSCAN31, TNKS, PPP1R3B, LEMD3, H2BC14, REX1BD, DENND1A, OR2B8, PRMT8, RABL6, ACOT13, AKAP3, CPNE1, TRAF3IP2, TIGAR, ZSCAN23, HSD17B3, EMCN, HEATR5B, GGT7, APPL2, SLC60A2, TLR6, FANCC, KLRB1, VARS2, FNDC3A, ABCA2, FBXW8, H3C10, SCGN, H4C3, GNS, MRPS9, CCDC163, CAND1, ARMC6, RNF208, ZSWIM5, USP46, ZBTB26, NMU, ELL, VIT, NDOR1, ZNF165, ANP32B, IER5, ARMH2, BTN3A2, SLC39A8, FAM167A, UQCC1, PRAG1, TNFRSF10B, UAP1L1, NDUFAF7, RFC1, LAMC1, FBP2, CEBPZ, ISYNA1, PRDX1, NR1D2, CENPE, MUTYH, FAAH, OR2B2, SUGP2, NELFB, FGF23, PGPEP1, P3H2, PTGDS, CCDC17, IRAK3, H2BC9, ABT1, PROCR, DEFA5, ERI1, MED13L, H2AC14, FGF12, FAM229B, MAN1B1, H3C12, H4C1, TUBE1, MSRB3, HLA-C, KIAA1614, H2AC16, TBC1D30, REV3L, PVR, OSTN, MAS1L, C12orf75, MAP1LC3A, ACSS2, ADH7, OR2J3, H2AC4, KXD1, KDR, TMEM141, MMACHC, POM121L2, CARMIL1, APOE, CMPK1, LRRC26, UPF1, HELB, DYNLRB1, GDF5, APOC4, TMEM210, H4C4, EVL, DNAJB14, H1-5, BANK1, BDH2, H1-2, MR1, GMNC, NSUN4, BEST4, KLHL5, AASDH, ACBD6, H2BC12, H3C4, POMGNT1, HFE, NEK6, SPRING1, TRPC4AP, FBXO21, TEF, CCAR2, FOXD2, MYH7B, PRSS51, TRABD2B, ZNF322, CLPTM1, SHCBP1L, GPX5, ZNF782, LGI3, H2AC11, PPP3CA, H4C5, CEP250, RAD54L, H2AC12, STPG3, TMEM233, H4C8, SLC9B1, PYDC2, EDEM2, ZSCAN16, PINX1, TNFRSF10C, MMP24OS, RIPOR2, NECTIN2, DHX9, BIN3, HOMER3, PDCL2, EIF2B3, UROD, NCOA6, LRRC25, H4C7, TMEM59L, SETD3, FGF6, SOX7, ATP13A4, PIGU, SLC67A2, ZNF391, SLC17A1, PSMB7, H3C3, HR, SEMA3A, RP1L1, TDP2, SSNA1, SLC39A14, TMEM203, OR2I1, NR1D1, SLC9B2, AKR1A1, NASP, LLPH, H2BC3, POLR3D, H3C2, AOPEP, MMP24, WARS1, H2BC13, OPA1, APOC2, PTTG2, PARP11, H2AC13, RPF2, ANAPC2, TESK2, PRSS16, TMEM165, H1-3, CCDC50, UBE2D3, TMEM207, CRTC1, C8G, RGS8, FUT7, SFTPC, SORBS3, TP63, BST2, GRIP1, MTMR9, ZNF367, SLC35D2, SLC17A2, BLOC1S3, ADIRF, NCAN, TOMM40, FBP1, TMEM156, KLF3, TSPAN9, RNFT2, H4C13, C6orf62, MOG, ATP1A1, H1-6, H4C6, NFKB1, OR2B6, GTF3C6, TMEM69, C4A, TSPAN1, NKAPL, H3C1, PRSS55, KLHL26, BTN2A1, ZNF510, CCDC183, RABGAP1, MOB3C, H3C6, CACNA1E, ZNF225, ZSCAN9, CLASRP, TRAPPC6A, BMP1, SLC35G5, HMGN4, EXOC1, CCNK, NPDC1, CDC14B, TOE1, H2BC5, PIWIL2, OR2H2, APOC1, CLDN1, ZSCAN12, EOGT, H2AC17, FAM114A1, IL1RAP, CISD2, LHX2, WIF1, ERCC6L2, MSRA, CCND2, AHCY, BTN2A2, KIAA0319, SEMA3D, HABP4, H1-1, CIT, TESC, H3C11, CLOCK, TMOD1, CRLF1, GDF15, GPBP1L1, H2AZ1, HMGA2, LURAP1, UBD, FKBP8, COMP, DIPK1B, MFHAS1, TLR1, UBA52, ARPC5, CEP135, GMNN, H2BC1, ATP13A5, QPCT, RELL1, BTN3A3, GSS, XKR6, H2BC15, H2AC7, ENTPD2, ZKSCAN4, PDZK1IP1, HRK, SRD5A3, NDUFA9, H2BC11, EML1, DPP7, EIF2AK2, FERRY3, REEP4, BTN3A1, UTS2B, SMG7, TMBIM4, CLIC3, LCNL1, H2BC17, PTCH1, POU3F3, ZKSCAN3, GPX6, NUAK1, ZNF311, GPATCH11, TMEM182, H3C7, TBX5, PDLIM2, SAPCD2, TBC1D1, SCAND3, MVB12A, TRIM27, PHYHIP, DDIT4L, TLR10, MPV17L2, ZNF184, C8orf58, SSBP4, EIF6, FRMD4B, SLC17A3, H3C8, WSB2, H4C12, STRN, FBXW2, H2AC8, RAD51AP1, PIK3R3, STX6, PAXX, H4C2, ZKSCAN8, PPP3CC, LCN12, ITCH, DAPP1
